Paper: PMC5869529
Source: Rummagene, which extracts columns of genes from supplementary tables. Genes are given as human symbols even where the study used another organism, and not in the table's order.

Column: viruses-10-00136.nxml--Isolate
Caption: almonds, one apricot, eight peach, and one plum tree from four states in Australia (**Table 3**)  Prunus tree samples that tested positive for apple mosaic virus (ApMV) and prune dwarf virus (PDV) and their location (state) of origin in AustraliaK73K74K75M35M36CNS3CNS6K76NM20NM21NS3NS5NS7NS9PCH4Q1Q10Tas6
Genes (10): KRAS, BRAF, AGO2, RAF1, KRT73, TSEN54, SOS2, KRT76, KRT75, KRT74
